Gene lists read by software from the paper's tables and supplementary files (Rummagene). Names were converted to human gene symbols, whatever the organism studied; row order is not kept.

Genes (19): ABCA1, ARID4B, CALD1, CLGN, CTCF, DDX21, DHX29, GLS, HPGD, ILF3, LRRIQ1, NKTR, RSF1, SLC12A8, SLC7A11, SMC3, SMC6, TCF4, USP16
Column: 12860_2020_333_MOESM4_ESM.docx-0-Up-regulated_Genes
Caption: the functional differences between haplotypes A and B, the peripheral white blood cells from **1**  Additional file 4: Table S1. Top 20 of up-regulated genes and down-regulated genes in pigs with genotype AA

Genes (17): ACTB, CAMP, CD14, CLYBL, CXCL2, EDN1, EGR1, FMNL2, IER3, IER5, IL18, IRF7, LTF, MS4A8, MXD1, RHOB, S100A8
Column: 12860_2020_333_MOESM4_ESM.docx-0-Down-regulated_Genes

Paper: PMC7724863
